Paper: PMC6912346
Gene lists read by software from the paper's tables and supplementary files (Rummagene). Names were converted to human gene symbols, whatever the organism studied; row order is not kept.

Column: cells-08-01365.nxml--MYC-miRNA_Effect
Caption: in relevant cellular pathways, such as proliferation, cycle cell control, apoptosis, metabolism, and methylation (**Table 1**)  The most studied and validated MYC-miRNA circuits in B-cell lymphomasE2F1regulation of apoptosis and proliferationPTENregulation of cell proliferationRB1regulation of apoptosis, cell cycle and proliferationCDKN1Aregulation of apoptosis and cell cycleNRASinduction of apoptosisVEGFDNMT3BCCND1regulation of cell proliferation and cell cycleproliferation, cycle cell control, apoptosis, metabolism, and methylation
Genes (8): E2F1, MYC, TGFBR2, CDKN1A, E2F3, CASP3, VEGFA, PTEN

Column: cells-08-01365.nxml--Target_Gene
Genes (8): DNMT3B, CDKN1A, NRAS, E2F1, CCND1, RB1, VEGFA, PTEN
